Source: Rummagene, which extracts columns of genes from supplementary tables. Genes are given as human symbols even where the study used another organism, and not in the table's order.

Genes (7): CAPS, CYBB, FAS, NLRC4, NOD2, STING1, TNFRSF1A
Column: 10875_2021_Article_1037.nxml--Gene
Caption: selective survival and/or growth advantage for the cell. For example, in VEXAS syndrome (Table **1**)  Inborn errors of immunity (IEIs) caused by somatic mosaicism. Diseases here are those in which mosaic somatic variants lead to disease in patients. Not included are variants in asymptomatic individuals (for example gonadal mosaicism) or revertant mosaicism that in some cases can alleviate a disease phenotype. *Indicates disease was initially reported or predominantly mosaicFASKRAS*Chr1CAPSNLRC4TNFRSF1ANOD2TMEM173UBA1*JAK1*STAT5B*CYBBTLR8*

Paper: PMC8068627
